Source: Rummagene, which extracts columns of genes from supplementary tables. Genes are given as human symbols even where the study used another organism, and not in the table's order.

Genes (60): GPR83 VGLL3 HHIP CASR PVALB SERPINF1 GPR88 GPR26 LMO1 LYPD1 BDKRB1 RSPO2 CD36 LXN FSTL4 SYTL2 NRG1 WNT10A SERTAD4 C1QL1 LGALS2 BNC2 GDA OSBPL3 HPSE2 COL5A2 NTN1 TTR RGMA FAM43B GABRQ SYTL1 SEMA3D DGKI TNNT2 GREB1L CTXN3 TPBG TMEM215 GREM2 GPR39 KDELR3 PYDC1 GRHL2 PIRT MYB DDC AQP3 KLK7 RSPH9 SSTR1 ONECUT2 NR2F2 KCNG1 DRAXIN OPRK1 GAL PDLIM5 NPNT LAMP5
Column: 41467_2020_14518_MOESM5_ESM.xls-LASSO_PCR-gene_symbol
Caption: A list of the **1**  Supplementary Data 1

Genes (30): TINCR PTGES C2CD4C GPR39 TMEFF2 LYPD1 CD36 SYTL2 LAMP5 KCNG1 RUNX1T1 LXN GHSR NABP1 SERPINF1 NR2F2 RSPH9 GLI1 PLXNC1 CADM1 NRG1 NEURL3 SSTR1 GPR83 AQP3 LMO1 TKFC KLK7 BAIAP3 PYDC1
Column: 41467_2020_14518_MOESM5_ESM.xls-PLS-gene_symbol
Caption: A list of the **1**  Supplementary Data 1

Genes (60): RSPH9 MT1E LGALS2 LYPD1 BRSK1 FAM181A C2CD4C HHIP PPM1E LRRC75A GRHL2 STC2 SYTL2 DRAXIN CRLF1 NRG1 GLI1 CAMK2B ST3GAL2 HES5 SLC2A12 BICDL1 MT1F MT1G CSDC2 CBLB MALL CCDC196 TNFRSF4 WIPF3 ENO3 MT1B ETNPPL STON2 MT2A SLIT2 TKFC GPR39 JDP2 SERTAD4 DGKI ARHGEF25 TOX3 TMCC2 KLK5 ADGRL1 PMEPA1 FOXD4L3 PCDHGA1 USP45 KCNK12 NR2F2 TUBA1C RAPGEF5 TTC39C PYDC1 SORCS3 SEC14L1 SYTL1 CADM1
Column: 41467_2020_14518_MOESM5_ESM.xls-Correlation-gene_symbol
Caption: A list of the **1**  Supplementary Data 1

Genes (32): GPR83 SEMA3D TMEM215 LAMP5 C1QL1 LYPD1 GABRQ LGALS2 CD36 SYTL1 NRG1 DRAXIN RSPH9 VGLL3 OPRK1 PYDC1 GPR88 GDA AQP3 PIRT MYB GPR39 LMO1 SERPINF1 LXN GPR26 RSPO2 KCNG1 SYTL2 KLK7 NR2F2 SSTR1
Column: 41467_2020_Article_14518.nxml--Anterior_gene
Caption: A list of the **1**  The top anterior- and posterior-associated genes, respectively, identified by the LASSO-PCR modelBDKRB1BNC2C1orf133CASRCOL5A2CTXN3DDCDGKIFAM43BFSTL4GALGEFTGREM2GRHL2HHIPHPSE2KDELR3NPNTNTN1ONECUT2OSBPL3PDLIM5PVALBRGMASERTAD4TNNT2TPBGTTRWNT10A

Genes (28): COL5A2 BDKRB1 FSTL4 RGMA CTXN3 ONECUT2 GRHL2 TPBG DGKI PDLIM5 TTR BNC2 FAM43B NPNT OSBPL3 KDELR3 PVALB SERTAD4 TNNT2 HHIP CASR GAL HPSE2 NTN1 ARHGEF25 GREM2 WNT10A DDC
Column: 41467_2020_Article_14518.nxml--Posterior_gene

Paper: PMC7031290
